Paper: PMC4761178
Source: Rummagene, which extracts columns of genes from supplementary tables. Genes are given as human symbols even where the study used another organism, and not in the table's order.

Column: 13039_2016_Article_221.nxml--Unnamed_0
Caption: Banding cytogenetics revealed an indistinct intrachromosomal rearrangement in the long arm of one chromosome **1**  Genes important for clinical phenotype of the patient from OMIM databaseLAMB3G0S2IRF6RD3NEK2KCNH1a
Genes (6): G0S2 IRF6 KCNH1 LAMB3 NEK2 RD3

Column: 13039_2016_221_MOESM2_ESM.docx-0-Unnamed_0
Genes (5): SEMA3A SEMA3C SEMA3F SEMA6A SEMA6B
